Paper: PMC2600670
Source: Rummagene, which extracts columns of genes from supplementary tables. Genes are given as human symbols even where the study used another organism, and not in the table's order.

Column: msb200866-s4.xls-list_prot-Table_SIII
Caption: Supplementary Table SIII Listing of human proteins interacting with more than one viral protein
Genes (45): ACTN1, CALR, CANX, CD209, CEP250, CLEC4M, CREB3, DDX5, EFEMP1, EIF2AK2, FBLN2, FBLN5, FBXL2, FTH1, HIVEP2, HNRNPK, HOXD8, HSPA5, JAK1, JUN, LTBP4, LTF, MAGED1, MOB1A, NAP1L1, NR4A1, PSMB9, PSME3, PTBP2, RNF31, SETD2, SHARPIN, SLIT2, SMAD3, STAT3, TBP, TP53, TP53BP2, TRIM27, TXNDC11, UBQLN1, VAPA, VAPB, VIM, VWF

Column: msb200866-s2.xls-list_prot-Unnamed_1
Caption: Supplementary Table SI HHCV listing
Genes (408): ACLY, ACP1, ACTN1, ACTN2, AEBP1, AFDN, AGRN, AGT, AHNAK, AHSA1, AKT1, ALG13, ANKRD12, ANKRD28, APOA1, APOA2, APOE, ARAP1, ARFIP1, ARFIP2, ARHGAP32, ARHGEF28, ARHGEF6, ARNT, ASXL1, ATF6B, AXIN1, AZGP1, B2M, BAX, BCAN, BCAR1, BCKDK, BCL2A1, BCL6, BEND5, BEND7, BIN1, C1QBP, C1orf94, C7, CADPS, CADPS2, CALCOCO2, CALR, CANX, CBY1, CCDC66, CCDC86, CCHCR1, CCN2, CCNH, CD209, CD5L, CD68, CD81, CDC23, CDK1, CDK6, CDKN1A, CELSR2, CENPC, CEP120, CEP152, CEP192, CEP250, CEP57, CEP63, CEP68, CEP85, CFAP100, CFL1, CFP, CHPF, CHUK, CIDEB, CLEC4M, COL4A2, CORO1B, CRABP1, CREB3, CREBBP, CSK, CSNK2B, CTSB, DCAF6, DDX3X, DDX3Y, DDX5, DEAF1, DES, DICER1, DLAT, DNAJA3, DOCK7, DPF1, DPP7, EEF1A1, EFEMP1, EFEMP2, EGFL7, EIF1, EIF2AK2, EIF2AK3, EIF4A2, EIF4ENIF1, ELAC2, EP300, ERC1, FADD, FAM120B, FAM135A, FAS, FBF1, FBLN1, FBLN2, FBLN5, FBN1, FBN3, FBXL2, FES, FHL2, FIGNL1, FKBP7, FLAD1, FMNL1, FN1, FRMPD4, FRS3, FTH1, FUCA2, FUNDC2, FXYD6, FYN, GAA, GAPDH, GBP2, GFAP, GIN1, GLRX3, GLYR1, GNB2, GOLGA2, GON4L, GPS2, GRB2, GRN, GSK3A, GSK3B, H2BC26, H4C16, HAO1, HCK, HIVEP2, HLA-A, HLA-E, HNRNPK, HOMER3, HOXD8, HSPA5, HSPD1, IGLL1, IKBKE, INF2, INO80E, IPO4, IPO5, ISLR, ITGAL, ITGB1, ITGB4, JAG2, JAK1, JAK2, JUN, KANSL2, KHDRBS1, KIAA1549, KIF17, KIF7, KPNA1, KRT18, KRT19, KRT8, L3MBTL3, LAMA5, LAMB2, LAMC3, LCK, LDB1, LIMS2, LMNB1, LPXN, LRRC7, LRRCC1, LRRTM1, LTBP4, LTBR, LTF, LYN, LZTS2, MAGED1, MAPK12, MAPK7, MBP, MEGF6, MEGF8, MGP, MLXIP, MMRN2, MOB1A, MORC4, MORF4L1, MPDU1, MS4A6A, MSANTD3, MT-CO3, MVP, NAP1L1, NAP1L2, NCAN, NDC80, NDRG1, NEFL, NEFM, NELL1, NELL2, NFE2, NID1, NID2, NOTCH1, NPM1, NR4A1, NUCB1, NUCLEOLIN, NUP214, NUP62, OAS1, OBSCN, OS9, PABPN1, PAK4, PARP4, PARVG, PCYT2, PDE4DIP, PDLIM5, PDPK1, PFN1, PI4KA, PICK1, PIK3R1, PITX1, PKM, PKN2, PKNOX1, PLEKHG4, PLSCR1, PML, PMVK, PNPLA8, POU3F2, PPIB, PPP1R13L, PPP4R3B, PRKACA, PRM1, PRMT1, PRMT5, PRRC1, PSMA6, PSMB8, PSMB9, PSME3, PTBP2, PTMA, PTPRN2, RAB14, RABEP1, RAF1, RAI14, RASAL2, RBM4, RCN3, RINT1, RIPOR1, RNF31, ROGDI, RPL18A, RRBP1, RSF1, RSPH3, RUSC2, RXRA, SBF1, SCARB1, SDC2, SDCCAG8, SECISBP2, SEPTIN10, SERPINC1, SERPINF2, SERPING1, SERTAD1, SESTD1, SETD2, SF3B2, SFRP4, SHARPIN, SIAH1, SLC22A7, SLC31A2, SLF2, SLIT1, SLIT2, SLIT3, SMAD3, SMURF2, SMYD3, SNRPD1, SNX4, SORBS2, SORBS3, SPICE1, SPOCK3, SPON1, SRC, SRCAP, SRPX2, SRRT, SSB, SSR4, SSX2IP, ST3GAL1, STAB1, STAT1, STAT3, STRBP, SVEP1, SYNE1, SYNPO2, TACSTD2, TAF1, TAF11, TAF9, TASOR2, TATDN1, TBC1D2B, TBK1, TBP, TBXAS1, TF, TGFB1I1, TGFBR1, THAP1, THBS1, TICAM1, TMEM63B, TMF1, TMSB4X, TNFRSF1A, TP53, TP53BP2, TP73, TRAF2, TRAF3IP3, TRIM23, TRIM27, TRIO, TRIOBP, TRIP11, TSN, TSPOAP1, TTC4, TUBB4B, TXNDC11, UBA3, UBASH3A, UBQLN1, UBQLN4, USHBP1, USP19, UXT, VAPA, VAPB, VCAN, VIM, VPS35, VPS52, VPS9D1, VTN, VWF, XAB2, XRN2, YWHAB, YWHAE, YWHAZ, YY1, YY1AP1, ZBTB1, ZCCHC7, ZG16, ZHX3, ZMYM2, ZNF281, ZNF410, ZNF646, ZZZ3

Column: msb200866.nxml--Human_gene_name
Caption: of very high confidence for further analysis at the topological and functional levels. In **Table I**  Top 21 HCV–human protein–protein interactionsCALCOCO2EIF4ENIF1FRS3CCDC21BCKDKGBP2KPNA1PSMB9RASAL2SMURF2EFEMP1GOLGA2GPS2ITGALMOBK1BNAP1L2PPP1R13 LSORBS2TXNDC11VPS52
Genes (19): BCKDK, CALCOCO2, CEP85, EFEMP1, EIF4ENIF1, FRS3, GBP2, GOLGA2, GPS2, ITGAL, KPNA1, MOB1A, NAP1L2, PSMB9, RASAL2, SMURF2, SORBS2, TXNDC11, VPS52
